Paper: PMC4772307
Source: Rummagene, which extracts columns of genes from supplementary tables. Genes are given as human symbols even where the study used another organism, and not in the table's order.

Column: 12986_2016_75_MOESM7_ESM.xlsx-colorcoded-Term
Genes (62): AKT1 CD40LG CDKN2A CHUK CNTF CYP1A1 CYP1A2 CYP1B1 EDN1 EGF EIF2AK2 ELOVL5 GATA1 GH1 HDAC9 HOXA10 HRAS HSF1 IFNG IKBKB IKBKG IL15 IL17A IL1A IL1B IL6 INSIG1 JAK2 LEP MAPK14 MLX MYC NCOR1 NFE2L2 NFKBIA NFYA NKX2-3 NR1I3 OSM PPARA PRKCB PRMT5 RELA RORA RORC SCD SFTPA1 SLC13A1 SMAD3 SOX2 SREBF1 STAT1 STAT3 STAT5A STAT6 SYVN1 TGFB1 TLR3 TLR9 TNFSF10 TRIM24 VEGFA

Column: 12986_2016_75_MOESM5_ESM.xlsx-kzhf_kzlf-Human_symbol
Genes (208): AACS ABCC2 ACAA1 ACACB ACR ACSL5 ACTG1 ADAMTSL2 ADGRF3 AGMAT AGPAT1 AGXT AGXT2 AKAP10 AKR1C4 AKR1E2 ALK AMACR ANXA1 APCS APOC3 AQP11 AQP8 ARRDC2 ATCAY ATG3 ATP1A2 ATP5MK BLOC1S1 BST2 C1QL1 C6 CA1 CAPG CASP9 CASQ2 CCN2 CD79A CDA CDC42SE2 CDCP1 CELSR1 CHRNA4 CLCN2 CLDN4 CLK3 CMTM3 COL15A1 COL4A6 COX8A CP CUL7 CXCL14 CYP1A2 CYP2A13 CYP2F1 CYP8B1 DBP DBT DDC DDX46 DDX5 DNAJA1 DUSP1 DYM DYRK1B EDF1 EGFR ELOVL5 ELOVL6 ENPP2 EOMES ETNPPL ETV4 F11 FABP5 FAHD1 FASN FDFT1 FGL1 FKBP10 FLNC FMO4 FOS FOXI2 FRS3 FST FTH1 G6PC1 GALE GALM GGA1 GPAM GPI GSTM1 HADHB HAO1 HECTD1 HES6 HLA-A HOXC4 HPD HSD17B13 IFITM2 IGBP1 IGFBP1 IGFBP2 IMPA2 INSIG2 IQSEC3 IRF5 JADE2 JUN KHK KLF10 KYAT1 LECT2 LMTK1 LRRC28 LRRTM4 LY6D LY6G6C LYZL6 MCF2L MCM10 MGAT4B MID1IP1 MPZL1 MSMO1 MYL6 NDRG2 NELFCD NET1 NHLH2 NOCT NPTXR NR1H4 NR1I3 NUDT7 OR8D4 PABPN1 PAQR9 PARP9 PDZK1IP1 PELP1 PER3 PFDN2 PIM1 PIM3 PKLR PLPP4 PMFBP1 POR PPP1R3B PPP1R3G PRKRIP1 PSMA4 PTGFRN PXMP2 RARRES2 RCL1 RECK RGN RHPN2 RNASE4 RNF186 RNF6 RPIA RPN2 RSBN1 S100A10 SAA1 SCD SELENBP1 SEPHS2 SERPINA7 SERPINB6 SIDT2 SKIC8 SLC30A10 SLCO2B1 SLPI SMPD3 SOD3 SPON2 SPSB2 SREBF1 SRP19 STIM1 STX7 SYCE2 SYT1 TEF THRSP TKFC TKT TMC7 TMEM25 TMEM86B TMIE TSC22D1 TUBB2A TUBB6 UGP2 WDR4 ZC3H3 ZNF23 ZNF688

Column: 12986_2016_75_MOESM5_ESM.xlsx-jhf_jlf-Human_symbol
Genes (223): AACS AADAT ABAT ABCC3 ABI3 ACAA1 ACBD4 ACSL3 ACSL5 AFMID AGMAT AGXT AK2 ALAS1 ALDH2 ALDOC ANPEP APOA1 APOC1 APOC3 APRT AQP11 AQP8 AQP9 ARCN1 ARF4 ARHGEF15 BET1 BMAL1 C8A CALR CAPG CASP6 CD1D CD74 CEBPB CELSR1 CHRNA4 CLCN2 CLPP COL15A1 CREB3L3 CRYGN CSRP3 CXADR CYP1A2 CYP27A1 CYP2A13 CYP2F1 CYP2J2 DACT2 DAPK2 DBI DBP DBR1 DCXR DECR2 DERL2 DNAJB9 DNPEP DUSP1 EDF1 EHHADH EIF4EBP2 ELF5 ELL3 ELOVL3 ELOVL5 ELOVL6 EME1 EPB41 ETNPPL FABP5 FARS2 FASN FASTKD4 FBP1 FBXO21 FBXO31 FGF21 FST G6PC1 GALE GNA12 GNA14 GNG12 GNGT1 GNMT GOT1 GPAM GPD2 GPI GPR146 GSTM1 GSTT2B HDAC11 HERPUD1 HSD17B13 IFI30 IGFBP1 IGFBP2 IL1R1 IL33R IL6R INMT IQSEC3 ITIH2 IVD KHK KLF13 LBP LEAP2 LMTK1 LRRC28 MAFB MAFG MAL2 MAPK3 MCM10 MCM5 MDFIC MEOX1 MID1IP1 MORF4L2 MSMO1 MT1E MTHFD1L MTHFD2 MYEF2 NDRG2 NET1 NEURL2 NFIL3 NID2 NR0B2 NR1I3 NUAK2 PARVA PCDH1 PDHB PDK1 PDK4 PER3 PGAM1 PIGR PKD1 PKHD1 PKLR PLA2G12A PLPP3 PLXNB2 POR PPP1R3B PPP1R3C PPP1R3G PRODH PRSS8 PRTN3 PSAP PSMA7 PSMB10 PTER RAB24 RABGAP1L RARRES2 RBPMS RECK RNASE4 RNF11 RPIA RPL22 RXRA SCD SEC61B SERPINA3 SERPINA7 SERPINA9 SESN3 SGK2 SLC13A3 SLC1A2 SLC27A2 SLC27A5 SLC2A2 SLC30A10 SLC39A10 SLC3A1 SLC8B1 SOCS2 SOCS3 SPON2 SQLE SREBF1 SSR1 ST3GAL5 SUCNR1 SUSD4 TARS1 TAT TCEAL8 TEF THRSP TKFC TKT TM4SF4 TMED3 TMEM86B TMIE TRAM1 TSPYL4 TUBB2A TUBB3 UBC UGP2 UPB1 UPP2 USP5 VAT1 VKORC1L1 XPOT YIPF5 ZBP1 ZFPM1

Column: 12986_2016_75_MOESM5_ESM.xlsx-jhf_kzhf-Human_symbol
Genes (125): ACACB ACSL3 ALAS1 ALDH2 AOX1 APOA1 APOE AQP8 ARHGEF15 AS3MT ATAD1 AXL BLNK BNIP3 BST2 CCN2 CD276 CD5L CD74 CEBPB CLEC6A CRAT CRELD2 CSRP3 CYP2C8 CYP3A5 DBR1 DDAH1 DDC DECR2 DHCR24 DIDO1 DIO1 DLC1 DNAJB11 DNAJB9 EGFR EHHADH EIF4EBP1 ELL3 ELOVL3 ERRFI1 F11 FAHD1 FBXO31 FMO4 FOS FOXQ1 GADD45A GLO1 GNA14 GRINA GRN GSTT2B HAO1 HES6 HEXA HLA-DRB1 HMOX1 HSPA5 ID1 IL18BP IMPA2 INHBC JUN KLF10 KLHL25 LCN2 LECT2 MAPK3 MORF4L2 MT1E MVD MYC NFIL3 NNMT NTRK2 OR8D4 P2RY6 PDCD4 PHLDA1 PIM1 PRC1 PRODH PRSS8 PSAP PSMB8 PSMB9 RBPMS REXO4 RGS5 RIN3 RNF186 RPS6KL1 S100A10 SCFD1 SDC3 SDF2L1 SERINC2 SERPINA3 SERPINA9 SLC13A3 SLC40A1 SLC49A4 SLC6A8 SLC8B1 SLPI SOCS3 SSR1 ST3GAL5 SUCNR1 TDO2 TMED9 TMEM98 TOR3A TRAM2 TSC22D1 TUBA8 TUBB2A TUBB3 TYROBP VIM YIPF5 ZBP1 ZFPM1

Column: 12986_2016_75_MOESM5_ESM.xlsx-jlf_kzlf-Human_symbol
Genes (53): AGXT ALDOC BMPR2 C6 CASQ2 CP CPEB1 CYP1A2 CYP2C8 CYP3A5 DACT2 DBR1 DDC DHCR24 DIO1 DRC9 DYM ELOVL6 FABP5 FASN FBXO31 FGF21 FGL1 FOS G6PC1 GLO1 GOT1 GPAM GPI HS3ST3A1 IL6R IQSEC3 KLHL25 LRRC28 MACROH2A1 MAPK3 MYEF2 NDRG1 NOCT NR5A2 PRTN3 REXO4 RNASE4 SDF2L1 SERPINE1 SLC39A4 SQLE SUSD4 SYCE2 TCEAL8 THRSP ZNF112 ZNF408
